Paper: PMC11381879
Source: Rummagene, which extracts columns of genes from supplementary tables. Genes are given as human symbols even where the study used another organism, and not in the table's order.

Column: main.nxml-Table_1-Gene
Genes (5): B2M, MMP12, MMP2, NPPB, UCP2
